Paper: PMC11146401
Source: Rummagene, which extracts columns of genes from supplementary tables. Genes are given as human symbols even where the study used another organism, and not in the table's order.

Column: bmjopen-2023-081426.draft_revisions.pdf-30-COL9A1_Stickoler_syndrome_type_IV_MIM_614134COL9A2_COL9A3_COLQ
Genes (21): COQ2, COQ4, COQ6, COQ8A, CORO1A, CPS1, CPT1A, CRTAP, CSF3R, CTNS, CTPS1, CUBN, CUL3, CXCR4, CYB561, CYBA, CYBB, CYP11A1, CYP11B1, CYP11B2, CYP17A1

Column: bmjopen-2023-081426.draft_revisions.pdf-38-G6PC_G6PC3_G6PD_GAA
Genes (18): GALC, GALE, GALK1, GALM, GALNS, GALNT3, GALT, GAMT, GATA2, GATA4, GATM, GBA1, GCDH, GCK, GCM2, GFI1, GGCX, GH1

Column: bmjopen-2023-081426.draft_revisions.pdf-46-LAT_LDLR_LEP
Genes (24): LEPR, LHFPL5, LHX3, LHX4, LIG1, LIG4, LIPA, LMBRD1, LOXHD1, LPL, LRBA, LRP5, LRTOMT, LYST, MAFB, MALT1, MAN2B1, MARVELD2, MC2R, MCEE, MEFV, MESD, MITF, MLH1

Column: bmjopen-2023-081426.draft_revisions.pdf-53-PCSK9
Genes (5): PDHA1, PDHB, PDHX, PDP1, PDX1

Column: bmjopen-2023-081426.draft_revisions.pdf-63-WNK4
Genes (5): WT1, XIAP, XPA, XPC, ZAP70
